Paper: PMC11662158
Gene lists read by software from the paper's tables and supplementary files (Rummagene). Names were converted to human gene symbols, whatever the organism studied; row order is not kept.

Column: BIES-47-2400023.nxml-TABLE_1-Gene
Genes (45): VPS35, ATP10B, TMEM106B, GRN, WDR81, OPTN, DOC2A, ASAH1, GALC, CTSB, RIN3, PSEN1, C9orf72, CTSD, CTSC, CTSH, SYT11, DNAJC6, NEU1, GUSB, IDUA, CHMP2B, SH3GL2, CLCN3, MAPT, CD2AP, PSEN2, LRRK2, SCARB2, DGKQ, BIN1, SMPD1, SLC17A5, SYNJ1, VAMP4, TPCN1, INPP5F, PICALM, GPNMB, PLD3, GLA, APOE, GBA1, TLR9, TMEM175
